Source: Rummagene, which extracts columns of genes from supplementary tables. Genes are given as human symbols even where the study used another organism, and not in the table's order.

Genes (8): BCL2A1, CD4, CD79A, CD79B, HPGD, IFITM3, NR4A1, TNFAIP3
Column: BMRI2022-6089242.nxml--Cell_type
Caption: findings are trusted and convincing. Some key genes for next analysis are listed in **Table 1**  Essential genes involved in DiscussionB cellBCL2A1CD79ACD79BNR4A1CD4+ T cellHPGDCD8+ T cellTNFAIP3MonocyteIFITM3NK cell

Paper: PMC9073549
